Source: Rummagene, which extracts columns of genes from supplementary tables. Genes are given as human symbols even where the study used another organism, and not in the table's order.

Genes (43): ADRA1A, C8orf33, COMTD1, DDX27, DDX50, DGKZ, DNAJC7, DNTTIP2, HNRNPC, IRF5, ISG15, KMT5B, LTB, MAPRE2, NOA1, PDGFB, PRDM15, PUF60, R3HDM1, RAI1, RBM15B, RPL15, RPL18A, RPL7, RPS19BP1, SF3A2, SNX22, SP100, SRSF1, SRSF3, SRSF7, TRIM56, UBA52, UBE2I, ZBTB48, ZNF184, ZNF251, ZNF274, ZNF57, ZNF668, ZNF791, ZNF83, ZRSR2
Column: gks319.nxml--Gene_symbol
Caption: screens (Y2H pairwise matrices). After elimination of autoactivators, 43 Y2H interactors were retested positive (**Table 1**)  List of cellular proteins interacting with EB2 identified in the Y2H screenSP100PUF60SF3A2SRSF1SRSF7SRSF3ZRSR2HNRNPCRBM15BRPL15RPL7RPL18ARPS19BP1UBA52RAI1DNTTIP2IRF5ISG15UBE2ICOMTD1DGKZDNAJC7LTBPDGFBSNX22ADRA1ATRIM56DDX27DDX50R3HDM1SUV420H1C8orf33C4orf14ZNF184ZNF298ZNF57ZNF274ZNF668ZNF791ZNF251ZNF83ZBTB48EB2

Paper: PMC3413128
